Gene lists read by software from the paper's tables and supplementary files (Rummagene). Names were converted to human gene symbols, whatever the organism studied; row order is not kept.

Genes (14): AXIN1, AXIN2, CTNNB1, DVL1, DVL3, FZD10, FZD2, FZD3, FZD4, FZD8, FZD9, LRP5, LRP6, WNT3A
Column: 12967_2024_Article_5380.nxml-Table_1-Components

Genes (59): ALDOC, APEX1, AQP3, ARHGEF40, ASNS, ASPM, ATF4, CBX4, CCDC85B, CD248, CIRBP, DDX56, DEPDC1B, DSTN, E2F1, EHD1, ENO1, ERCC6L, FABP7, FAIM2, FOXH1, FOXP3, GREP1, GTPBP2, HMGB1, HNRNPA2B1, HORMAD1, JAML, KDM2B, KIF26B, LRP8, MEF2D, METTL3, MORC2, NOVA1, PHF8, PHLDA3, PITX2, PLAC8, PPP4R3A, PTS, PWP1, RIF1, RNF115, RYR2, S100A4, SETD1A, SETDB1, SOX9, SRPK1, TMED3, TRIB3, TRIM27, TRIP13, USP46, USP5, WDR74, WSB2, YTHDF2
Column: 12967_2024_Article_5380.nxml-Table_2-Name

Paper: PMC11170811
